Paper: PMC8486213 (part 15 of 18)
Gene lists read by software from the paper's tables and supplementary files (Rummagene). Names were converted to human gene symbols, whatever the organism studied; row order is not kept.

Column: CAS-112-4377-s001.xlsx-Supplementary_Table_8-Unnamed_226
Caption: Research [JFCR]. Clinical information of samples analyzed in this study is shown in Table **[Link]**  Supplementary Material  Click here for additional data file
Genes (26): ANAPC1, CACNA1B, DAGLB, DEFB130A, DPM3, ENAH, GRM3, LPAR3, MGAM, MPL, NCF4, NFYB, OPN1SW, OR4N2, OR51M1, P2RY4, PSMD2, SEMA7A, SLC28A1, SLCO1C1, STX3, TNFRSF10B, TRAF4, UBA3, VAV1, ZNF3

Column: CAS-112-4377-s001.xlsx-Supplementary_Table_8-Unnamed_227
Caption: Research [JFCR]. Clinical information of samples analyzed in this study is shown in Table **[Link]**  Supplementary Material  Click here for additional data file
Genes (26): ATP7B, BCL2, BDKRB1, C6, CDC26, CNTNAP1, FBXW5, FPR1, GORASP1, GPRC6A, GRM8, HS6ST2, HSPA1A, IFNAR1, KNL1, NCK1, NPAS2, OR4D9, OR4K2, P2RY6, SCN3B, SLC24A1, STX4, UBE2M, VCAM1, ZNF10

Column: CAS-112-4377-s001.xlsx-Supplementary_Table_8-Unnamed_228
Caption: Research [JFCR]. Clinical information of samples analyzed in this study is shown in Table **[Link]**  Supplementary Material  Click here for additional data file
Genes (27): BDKRB2, CHRNG, FGD1, FPR2, G6PC3, GNG2, LRSAM1, MYB, NEDD4, NRF1, OR4K13, OR51B6, P2RY11, PDGFA, PELI3, PLA2G12B, PRKCQ, PSMD3, SLC16A7, STX5, TNFRSF10C, TOMM7, TXN, UNC5C, UPF3B, YES1, ZNF12

Column: CAS-112-4377-s001.xlsx-Supplementary_Table_8-Unnamed_229
Caption: Research [JFCR]. Clinical information of samples analyzed in this study is shown in Table **[Link]**  Supplementary Material  Click here for additional data file
Genes (26): ARHGEF9, B3GNT7, CACNA1C, CHRNE, DHH, FGF22, FPR3, IFNAR2, MAPK1, MTOR, NFKBIA, NUMB, OCRL, OR4D10, OR4K17, PIGG, PSMD4, SAA1, SERPINC1, SLC33A1, SLC38A2, SPSB4, STXBP1, UPF3A, YWHAB, ZNF14

Column: CAS-112-4377-s001.xlsx-Supplementary_Table_8-Unnamed_230
Caption: Research [JFCR]. Clinical information of samples analyzed in this study is shown in Table **[Link]**  Supplementary Material  Click here for additional data file
Genes (27): ABCC8, B4GALT6, C7, CCL2, CENPH, DUSP8, G6PC3, GRM6, HEBP1, IL1RAP, MAPK3, NFE2, NFKBIB, NRP2, OPN3, OR4N5, OR5AN1, OSBP, PDGFB, PIGX, PLCB1, PSMD5, RICTOR, SLC6A20, UBE2L6, YWHAZ, ZNF708

Column: CAS-112-4377-s001.xlsx-Supplementary_Table_8-Unnamed_231
Caption: Research [JFCR]. Clinical information of samples analyzed in this study is shown in Table **[Link]**  Supplementary Material  Click here for additional data file
Genes (26): ARHGEF12, ASB16, ATP1B1, B4GALT5, BCL2L1, C8A, CACNA1F, CCL3, CHRND, FYB1, IL1B, MAPK11, NFKBIE, NRP1, NTSR2, NUP107, OR11G2, OR4F17, OXCT1, PRLH, SEC61A2, SLC38A4, SLC38A5, TRIM25, VAMP1, ZNF17

Column: CAS-112-4377-s001.xlsx-Supplementary_Table_8-Unnamed_232
Caption: Research [JFCR]. Clinical information of samples analyzed in this study is shown in Table **[Link]**  Supplementary Material  Click here for additional data file
Genes (26): AMHR2, ARHGEF18, ATP1B2, AVP, CACNA1S, CCL3L1, CDK5R1, FBXW7, FSHB, FYN, GAL, HRH3, IL1R2, MAP2K1, NDST3, NRAS, OR51G2, OR5AU1, P4HB, PDGFRA, PSMD7, SKP1, SLC22A6, UBE2Q2, VAMP2, ZNF18

Column: CAS-112-4377-s001.xlsx-Supplementary_Table_8-Unnamed_233
Caption: Research [JFCR]. Clinical information of samples analyzed in this study is shown in Table **[Link]**  Supplementary Material  Click here for additional data file
Genes (27): ATP1B3, CACNA1I, CCL4, CD207, FSHR, G0S2, GALNT10, GRM7, HS6ST1, IFI6, IL1R1, MAP2K2, MAP4K1, MSH2, NUP37, OR4M2, OR5AR1, PIK3R5, PSMD8, RXFP3, SKP2, SLC22A8, SLC6A15, SYN1, TRIP12, UBA52, ZNF19

Column: CAS-112-4377-s001.xlsx-Supplementary_Table_8-Unnamed_234
Caption: Research [JFCR]. Clinical information of samples analyzed in this study is shown in Table **[Link]**  Supplementary Material  Click here for additional data file
Genes (26): AMH, CACNA1H, CCL5, CHST2, GAST, GRM1, MAP2K6, NOS1, OR2AE1, OR4F6, OR52A1, PAK1, PIGV, PLA2G3, PSMD9, RNF144B, SLC4A7, STEAP3, SYN2, TNFRSF1A, TNIP2, UBA7, UBE4A, VHL, WNT16, ZNF20

Column: CAS-112-4377-s001.xlsx-Supplementary_Table_8-Unnamed_235
Caption: Research [JFCR]. Clinical information of samples analyzed in this study is shown in Table **[Link]**  Supplementary Material  Click here for additional data file
Genes (23): CACNA1G, CCL7, CHRNA9, CHST3, DUSP9, EDEM2, FBXO44, IL2RA, LPAR3, NOS2, NUP85, OR4F15, OR51E2, OR6C3, PAK2, PNPLA8, PRNP, PSMD10, SLC47A1, SLC4A8, SYT1, VEGFD, ZNF23

Column: CAS-112-4377-s001.xlsx-Supplementary_Table_8-Unnamed_236
Caption: Research [JFCR]. Clinical information of samples analyzed in this study is shown in Table **[Link]**  Supplementary Material  Click here for additional data file
Genes (24): C8B, CCL11, CD36, CD44, F2RL3, FPR1, IL20RB, NOS3, NSDHL, NUP155, NUP214, OR1L4, OR4F16, PDYN, PPM1A, PRKN, PSMD11, PSPN, RALBP1, SLC29A3, TAB3, UGGT2, WASL, ZNF26

Column: CAS-112-4377-s001.xlsx-Supplementary_Table_8-Unnamed_237
Caption: Research [JFCR]. Clinical information of samples analyzed in this study is shown in Table **[Link]**  Supplementary Material  Click here for additional data file
Genes (27): AAAS, ALG13, ATP2A1, AURKA, CACNA1A, CCL16, CHRNA6, DPYSL5, FPR2, GABBR1, GHRL, HSP90AB1, IL21, NUP155, NUP93, OR51Q1, OR7G2, PCCA, PPM1B, PSMD12, PSMF1, RASGRP3, RPS6KA4, SLC35C1, TRAT1, UBE2D1, ZNF28

Column: CAS-112-4377-s001.xlsx-Supplementary_Table_8-Unnamed_238
Caption: Research [JFCR]. Clinical information of samples analyzed in this study is shown in Table **[Link]**  Supplementary Material  Click here for additional data file
Genes (27): ARIH1, ATP2A2, BUB1, CACNA1B, CAMK2A, CCL17, CHRNA5, FPR3, GNG13, HS2ST1, MAPK3, MSH3, NPEPPS, NUP58, OR4C3, OR51G1, OR7G3, PAK6, PCCB, PRKCSH, PSMD13, SAR1B, SLC22A15, TNFSF18, UBE2D2, UNC5A, ZNF33A

Column: CAS-112-4377-s001.xlsx-Supplementary_Table_8-Unnamed_239
Caption: Research [JFCR]. Clinical information of samples analyzed in this study is shown in Table **[Link]**  Supplementary Material  Click here for additional data file
Genes (27): ACOX1, ALG1, ANAPC13, ASB3, ATP2A3, AVPR2, BUB1B, CACNB1, CAMK2B, CCL19, CRK, GRIK5, HEPH, IL2, OPN3, OR2Z1, OR4S1, OR7A10, PENK, PSME1, RGMA, RPS6KA4, SDC3, SEC24C, SEMA5A, UBE2D3, ZNF33B

Column: CAS-112-4377-s001.xlsx-Supplementary_Table_8-Unnamed_240
Caption: Research [JFCR]. Clinical information of samples analyzed in this study is shown in Table **[Link]**  Supplementary Material  Click here for additional data file
Genes (27): ARTN, C8G, CACNA2D4, CACNB2, CAMK2D, CCL20, CHRNA4, CYCS, DCTN4, DZIP3, IL20RA, MED31, NPB, NRAS, NTSR2, NUP93, OR10K2, OR51I1, PF4, POM121, PROC, PSME2, RCHY1, SLC39A4, TFDP1, TRPC7, ZKSCAN1

Column: CAS-112-4377-s001.xlsx-Supplementary_Table_8-Unnamed_241
Caption: Research [JFCR]. Clinical information of samples analyzed in this study is shown in Table **[Link]**  Supplementary Material  Click here for additional data file
Genes (27): ABHD5, ATP2B2, BMPR2, CACNB3, CCL21, CRKL, FSHB, GRIN1, HSPA6, NUP153, NUP58, OR10K1, OR51I2, PAK5, PDCD1, PRKACA, PROS1, RPS6KA5, S1PR5, SEH1L, SH2B1, SPC25, TK2, UBE2N, UBE3C, UTS2B, ZNF37A

Column: CAS-112-4377-s001.xlsx-Supplementary_Table_8-Unnamed_242
Caption: Research [JFCR]. Clinical information of samples analyzed in this study is shown in Table **[Link]**  Supplementary Material  Click here for additional data file
Genes (28): ANAPC5, ATP2B3, BMPR1A, C9, CACNB4, CASP1, CCL22, CCNE1, CD24, DCAF1, EIF5A2, FSHR, GRIN2A, MAPK7, NGEF, OR52D1, OR6Y1, PMCH, POM121, PRKACB, PTK2, RDH11, SLC12A6, TAOK1, TKFC, TUBA4A, ZFP36L1, ZNF43

Column: CAS-112-4377-s001.xlsx-Supplementary_Table_8-Unnamed_243
Caption: Research [JFCR]. Clinical information of samples analyzed in this study is shown in Table **[Link]**  Supplementary Material  Click here for additional data file
Genes (26): ANAPC7, CCL25, CHRNA7, CUL1, DCC, FGF19, GALR1, GAST, HS3ST4, IL6R, KCNAB1, KEAP1, MUC13, OLR1, OR52H1, OR6K3, PNOC, POLD4, PRKACG, SAR1B, SLIT2, SRGAP1, TRIM25, TUBG1, WSB1, ZNF45

Column: CAS-112-4377-s001.xlsx-Supplementary_Table_8-Unnamed_244
Caption: Research [JFCR]. Clinical information of samples analyzed in this study is shown in Table **[Link]**  Supplementary Material  Click here for additional data file
Genes (25): ACKR1, ALDH5A1, ANGPTL4, BMPR1B, CDC42, CUL7, CXCL6, GRIN2B, HS3ST3B1, KIF26A, MAPKAPK3, NTN1, OR1C1, OR2L8, OR5V1, P2RX1, P2RY13, PRKAR1A, RAC1, RAD1, RAE1, RNF138, SEMA6A, UGGT1, ZNF221

Column: CAS-112-4377-s001.xlsx-Supplementary_Table_8-Unnamed_245
Caption: Research [JFCR]. Clinical information of samples analyzed in this study is shown in Table **[Link]**  Supplementary Material  Click here for additional data file
Genes (25): C1GALT1, CALM1, CDH1, CHRNA1, CRLF2, CXCL11, DHX58, FBXO2, FZD2, GNG2, HS3ST3A1, HSD17B12, NUP133, OR1A2, OR2AK2, OR2B2, P2RY1, PIK3R3, PSMD6, RAD9A, ROCK2, SHTN1, SOS1, UBE2J1, ZNF222

Column: CAS-112-4377-s001.xlsx-Supplementary_Table_8-Unnamed_246
Caption: Research [JFCR]. Clinical information of samples analyzed in this study is shown in Table **[Link]**  Supplementary Material  Click here for additional data file
Genes (26): CD72, CLCA1, CXCL5, DNAJC5, EVL, FBXW8, GRIN2C, HS3ST2, IKBKG, IL6ST, MAPK1, NLRX1, OR2F1, OR2L3, OR6C3, PCYT1A, PJA2, PRKAR1B, RAD17, SERPINE1, SOS2, SPTBN4, TOMM22, TYMS, WNT4, ZNF136

Column: CAS-112-4377-s001.xlsx-Supplementary_Table_8-Unnamed_247
Caption: Research [JFCR]. Clinical information of samples analyzed in this study is shown in Table **[Link]**  Supplementary Material  Click here for additional data file
Genes (25): ANAPC11, CALM2, CHRM5, CYP39A1, DUSP14, E2F1, FBXO6, HS3ST1, IFITM1, IFNK, MAN1C1, OR1I1, OR1L4, OR2B6, OR2M2, POMC, PRKAR2A, PTPRC, RAD21, SEC24D, SEMA3E, SERPINB2, SIKE1, XCL1, ZNF138

Column: CAS-112-4377-s001.xlsx-Supplementary_Table_8-Unnamed_248
Caption: Research [JFCR]. Clinical information of samples analyzed in this study is shown in Table **[Link]**  Supplementary Material  Click here for additional data file
Genes (25): AK3, ARHGEF11, CALM3, CHUK, CX3CL1, DOLPP1, FBXO4, GABBR1, GRIN2D, IL7, MAP4K2, MRC2, NUP153, OR1J4, OR2T33, OR52E4, PIAS1, PPBP, PRKAG2, PRKAR2B, RAC1, RANBP2, UBE2D4, ZBP1, ZNF140

Column: CAS-112-4377-s001.xlsx-Supplementary_Table_8-Unnamed_249
Caption: Research [JFCR]. Clinical information of samples analyzed in this study is shown in Table **[Link]**  Supplementary Material  Click here for additional data file
Genes (25): AVP, CDC20, CDK1, CHRNA3, CXCL12, DYNC2LI1, F11R, FBXO3, GALNT16, GRIP2, HSD17B7, MAPK8, OASL, OR2M7, OR4C3, PF4, PRKX, RAC2, RANGAP1, SLC22A11, TIAM2, UNC93B1, UPF3B, ZBTB16, ZNF141

Column: CAS-112-4377-s001.xlsx-Supplementary_Table_8-Unnamed_250
Caption: Research [JFCR]. Clinical information of samples analyzed in this study is shown in Table **[Link]**  Supplementary Material  Click here for additional data file
Genes (24): ASB1, AVPR1A, CDC27, CHRNA2, CXCL2, DEFB126, EGFR, FARP2, GBP1, GNG12, KCNH6, MED15, MUC3B, NPFFR1, OR2G6, OR2M4, OR4S1, OR52N2, PDE11A, RAF1, RB1, SOCS1, UPF3A, ZNF154

Column: CAS-112-4377-s001.xlsx-Supplementary_Table_8-Unnamed_251
Caption: Research [JFCR]. Clinical information of samples analyzed in this study is shown in Table **[Link]**  Supplementary Material  Click here for additional data file
Genes (25): ACSL5, ASB4, AVPR1B, CAMK4, CDC34, CXCL3, CXCR5, GBP2, IRS2, MAPKAPK2, NPB, NR3C1, NTN4, OR2A25, OR2L2, OR52E6, PDE1A, PRKCB, RBBP4, SLC7A10, SRGAP3, SRPRB, TLR10, UBA52, ZNF155

Column: CAS-112-4377-s001.xlsx-Supplementary_Table_8-Unnamed_252
Caption: Research [JFCR]. Clinical information of samples analyzed in this study is shown in Table **[Link]**  Supplementary Material  Click here for additional data file
Genes (25): ACTB, ANGPT4, ASB2, BMP2, CAMK2A, CAPZA1, CBL, CDC42, EGF, GH1, INPP5K, OR1L6, OR2K2, OR52N5, P2RY12, PPY, PRKCA, RBBP7, RBX1, RDX, S1PR2, SLC2A9, UBE2D1, UTS2B, ZNF157

Column: CAS-112-4377-s001.xlsx-Supplementary_Table_8-Unnamed_253
Caption: Research [JFCR]. Clinical information of samples analyzed in this study is shown in Table **[Link]**  Supplementary Material  Click here for additional data file
Genes (22): ABCB4, AVPR2, CAPZA2, EIF4G3, GH2, LTB4R, NGEF, OR2J3, OR5C1, OR7A17, PDE2A, PDPK1, PF4V1, RBL1, RELA, RRAS, SLC17A7, SLC2A1, SLC38A1, SPCS3, UBE2E1, ZNF175

Column: CAS-112-4377-s001.xlsx-Supplementary_Table_8-Unnamed_254
Caption: Research [JFCR]. Clinical information of samples analyzed in this study is shown in Table **[Link]**  Supplementary Material  Click here for additional data file
Genes (21): BMP7, CAMK2B, CASP1, CEBPA, ERAP1, GALR1, GHR, GRIK4, OR1K1, OR2B3, OR5L2, PDE3A, PHYH, RBL2, RIPK2, ROBO1, RPL3, SLC17A6, TAOK3, WEE1, ZNF180

Column: CAS-112-4377-s001.xlsx-Supplementary_Table_8-Unnamed_255
Caption: Research [JFCR]. Clinical information of samples analyzed in this study is shown in Table **[Link]**  Supplementary Material  Click here for additional data file
Genes (21): CAMK2D, CASP2, CCND1, FADD, GNG12, IFNL3, LAT, NUP107, OR1C1, OR2A5, OR52N4, OR5K1, P2RY8, PDE3B, PIK3C2A, PIK3CA, ROBO2, RPL3L, SOCS2, XPO1, ZNF184

Column: CAS-112-4377-s001.xlsx-Supplementary_Table_8-Unnamed_256
Caption: Research [JFCR]. Clinical information of samples analyzed in this study is shown in Table **[Link]**  Supplementary Material  Click here for additional data file
Genes (22): CASP4, CHRNB1, GCG, IFNL1, KLHL20, LTB4R2, NTF4, OR1A2, OR2A7, PDE6A, PIK3C2B, PIK3CB, RFC2, RHOA, ROCK1, RPL4, SLC44A2, SQSTM1, SST, SYN3, YWHAE, ZNF189

Column: CAS-112-4377-s001.xlsx-Supplementary_Table_8-Unnamed_257
Caption: Research [JFCR]. Clinical information of samples analyzed in this study is shown in Table **[Link]**  Supplementary Material  Click here for additional data file
Genes (23): BTRC, CASP8, CCL28, CHRNB2, GCGR, IL1B, KCNK16, OR2F1, OR51T1, OR52E8, PDE6G, PIK3C2G, PIK3CD, RAD51, RFC3, RPL5, RPS6KA1, SLC39A10, SSTR1, TNFRSF21, UBE2S, YWHAG, ZKSCAN8

Column: CAS-112-4377-s001.xlsx-Supplementary_Table_8-Unnamed_258
Caption: Research [JFCR]. Clinical information of samples analyzed in this study is shown in Table **[Link]**  Supplementary Material  Click here for additional data file
Genes (23): ALMS1, CHRNB3, EEA1, ELOC, FAS, KIF4B, MCOLN1, MRAS, NCALD, NMUR2, OR10J1, OR2B6, OR51A4, OR9G1, PDE9A, PIK3C3, PIK3R1, RFC4, RPL6, RPS6KA2, SOCS3, SSTR2, ZNF200

Column: CAS-112-4377-s001.xlsx-Supplementary_Table_8-Unnamed_259
Caption: Research [JFCR]. Clinical information of samples analyzed in this study is shown in Table **[Link]**  Supplementary Material  Click here for additional data file
Genes (23): ATP10A, CHRNB4, GRB2, IFNL2, NLRC5, NTF3, OR13J1, OR1J4, OR51A2, OR8B8, PDE1B, PIK3CA, PIK3R2, PRKCG, PYY, RFC5, RPL7, RPS6KA3, SSTR3, STX7, TUBA1A, UBE2L6, ZNF202

Column: CAS-112-4377-s001.xlsx-Supplementary_Table_8-Unnamed_260
Caption: Research [JFCR]. Clinical information of samples analyzed in this study is shown in Table **[Link]**  Supplementary Material  Click here for additional data file
Genes (23): ACKR3, ATP10D, CAMKK1, CASP9, EIF4E2, ELOB, FASLG, IL1R1, MIS12, OR10A3, OR2T2, OR8J3, P2RX2, PDGFA, PIK3CB, PLCG1, RAPGEF1, RPA1, RPL7A, RRAS, SSTR4, TIAM2, ZNF205

Column: CAS-112-4377-s001.xlsx-Supplementary_Table_8-Unnamed_261
Caption: Research [JFCR]. Clinical information of samples analyzed in this study is shown in Table **[Link]**  Supplementary Material  Click here for additional data file
Genes (23): CD44, CENPM, CXCL8, CYSLTR2, GJA10, IFNW1, OPN1MW, OR2M4, OR2T5, OR5B12, PDGFB, PIK3CD, PLCG2, PYCARD, RNF135, RPA2, RPL8, RXRA, S1PR4, SLC24A3, SSTR5, TP53, ZNF208

Column: CAS-112-4377-s001.xlsx-Supplementary_Table_8-Unnamed_262
Caption: Research [JFCR]. Clinical information of samples analyzed in this study is shown in Table **[Link]**  Supplementary Material  Click here for additional data file
Genes (23): BRS3, CASP10, CTSA, FAS, KCNAB2, MAPK12, NUP155, NUP37, OR11A1, OR2L2, OR56A3, OR5K2, P2RY13, PDE6B, PIK3CG, PPBP, PTAFR, RAC2, RPA3, RPL9, SLC12A5, TBK1, ZNF213

Column: CAS-112-4377-s001.xlsx-Supplementary_Table_8-Unnamed_263
Caption: Research [JFCR]. Clinical information of samples analyzed in this study is shown in Table **[Link]**  Supplementary Material  Click here for additional data file
Genes (24): CD274, CENPO, DVL3, G6PC2, IKBKG, ISG15, NR4A1, OR10H3, OR2A42, OR2K2, OR56A5, PDPK1, PIK3R1, PTCH1, RPL10, RPS27, SCN1B, SCTR, SMN1, STX16, TSLP, UBE2R2, XCL2, ZNF214

Column: CAS-112-4377-s001.xlsx-Supplementary_Table_8-Unnamed_264
Caption: Research [JFCR]. Clinical information of samples analyzed in this study is shown in Table **[Link]**  Supplementary Material  Click here for additional data file
Genes (25): CENPU, DET1, ERBB2, IL4, NUP93, OR10G3, OR2T27, OR51B2, OR7A17, P2RX6, PECAM1, PIK3R2, PLA2G2C, PTGDR, RACGAP1, RIPK1, RPL11, RPS27A, SCN2A, SLC4A5, SMN2, STX11, TAC1, UBA52, ZNF215

Column: CAS-112-4377-s001.xlsx-Supplementary_Table_8-Unnamed_265
Caption: Research [JFCR]. Clinical information of samples analyzed in this study is shown in Table **[Link]**  Supplementary Material  Click here for additional data file
Genes (24): DVL2, EIF4A3, FASLG, GNG13, IL4R, NUP85, OR10G2, OR2T35, OR5AK2, OR5L2, P2RY14, PDIA3, PEX19, PI4KA, PPP2CA, PTGER1, RIPK2, RPL12, RRM2, SCN2B, SNRPB, STX10, TACR2, ZNF223

Column: CAS-112-4377-s001.xlsx-Supplementary_Table_8-Unnamed_266
Caption: Research [JFCR]. Clinical information of samples analyzed in this study is shown in Table **[Link]**  Supplementary Material  Click here for additional data file
Genes (25): ABCD3, ACTN2, BID, CEP76, CLIP1, FADD, GSK3A, IL5, NPFFR1, NTRK2, NUP58, OR10H2, OR4A47, OR52L1, OR5K1, PF4, PI4KB, PPP2CB, PTGER2, RPL13, SCN4A, SNRPD1, TAC3, XPO1, ZNF224

Column: CAS-112-4377-s001.xlsx-Supplementary_Table_8-Unnamed_267
Caption: Research [JFCR]. Clinical information of samples analyzed in this study is shown in Table **[Link]**  Supplementary Material  Click here for additional data file
Genes (25): BLNK, CDK1, CHRNA6, DSN1, GCG, GRPR, IL5RA, NTRK1, OR10H1, OR2AG2, OR5B3, PF4V1, PIP4K2A, PTGER3, RANBP2, RPL15, SCN5A, SEC13, SEC61A2, SNRPD2, TACR1, TAX1BP1, TGFA, YWHAB, ZNF225

Column: CAS-112-4377-s001.xlsx-Supplementary_Table_8-Unnamed_268
Caption: Research [JFCR]. Clinical information of samples analyzed in this study is shown in Table **[Link]**  Supplementary Material  Click here for additional data file
Genes (24): CENPK, CENPT, GAB2, GCGR, GLRA3, GNB4, ICOS, IL6, KCNK17, OR52B4, OR9K2, PFN1, PLA2G1B, PPP2R1A, PSTPIP1, PTGER4, RAC3, RGS17, RPL17, SCN7A, SNRPD3, TACR3, YWHAZ, ZNF226

Column: CAS-112-4377-s001.xlsx-Supplementary_Table_8-Unnamed_269
Caption: Research [JFCR]. Clinical information of samples analyzed in this study is shown in Table **[Link]**  Supplementary Material  Click here for additional data file
Genes (22): ANAPC2, ATG12, CEP290, CHRFAM7A, CYSLTR2, OR10J1, OR2W1, OR4Q3, OR7C2, PLA2G2A, POM121, PTGFR, RHAG, RNF220, RPL18, RXRB, SCN8A, SERPINA1, SNRPE, TBXA2R, ZFP36, ZNF227

Column: CAS-112-4377-s001.xlsx-Supplementary_Table_8-Unnamed_270
Caption: Research [JFCR]. Clinical information of samples analyzed in this study is shown in Table **[Link]**  Supplementary Material  Click here for additional data file
Genes (23): C3, CD4, CEP63, COP1, EDC3, KCNH7, NUP153, OR10T2, OR4M1, OR7A5, OR8B8, PIK3CA, PLA2G4A, PPP2R1B, PTGIR, RPL18A, RXRG, SDCBP, SEC61A1, SLC5A7, SNRPF, TBXA2R, ZNF112

Column: CAS-112-4377-s001.xlsx-Supplementary_Table_8-Unnamed_271
Caption: Research [JFCR]. Clinical information of samples analyzed in this study is shown in Table **[Link]**  Supplementary Material  Click here for additional data file
Genes (22): ANAPC4, C3AR1, CEP70, DHFR, GFRA4, KCNQ4, NUP214, OR10A3, OR2T1, OR7C1, PARD3, PIK3CB, PLA2G5, PTH, RBX1, RPL19, RXRA, SLC28A3, SNRPG, UBA6, UBE2L6, ZNF230

Column: CAS-112-4377-s001.xlsx-Supplementary_Table_8-Unnamed_272
Caption: Research [JFCR]. Clinical information of samples analyzed in this study is shown in Table **[Link]**  Supplementary Material  Click here for additional data file
Genes (19): ANP32A, B9D2, HCRTR1, KCNAB3, OPN1MW, OR2B3, OR6N2, PIK3CG, PLD1, PPP2R5A, PTHLH, RASSF1, RPL21, RPS6KA5, SH3KBP1, SLC39A8, TRH, ZFP36L1, ZNF655

Column: CAS-112-4377-s001.xlsx-Supplementary_Table_8-Unnamed_273
Caption: Research [JFCR]. Clinical information of samples analyzed in this study is shown in Table **[Link]**  Supplementary Material  Click here for additional data file
Genes (21): ABCG4, ANAPC1, CNOT12, DVL1, HCK, HCRTR2, KCNG4, MAPKAPK2, NDEL1, OR10X1, OR11A1, OR2J3, OR4F3, PIK3R1, PLD2, PPP2R5B, PTH1R, RPL22, TPR, TRHR, ZNF426

Column: CAS-112-4377-s001.xlsx-Supplementary_Table_8-Unnamed_274
Caption: Research [JFCR]. Clinical information of samples analyzed in this study is shown in Table **[Link]**  Supplementary Material  Click here for additional data file
Genes (20): ABCG5, CD14, CDT1, CFH, GORASP1, KCNB2, KHSRP, OR10H3, OR14J1, OR4E2, OR6K2, PIK3R2, PLIN1, PPP2R5C, PTH2R, RPL23A, SEMA4A, SKP2, TSHB, ZNF343

Column: CAS-112-4377-s001.xlsx-Supplementary_Table_8-Unnamed_275
Caption: Research [JFCR]. Clinical information of samples analyzed in this study is shown in Table **[Link]**  Supplementary Material  Click here for additional data file
Genes (19): ABCG8, AIM2, CXCL16, GNG8, HGF, OR10C1, OR10G3, OR10Z1, OR4D1, PLA2G4A, PLTP, PPP2R5D, RET, ROBO3, RPL24, SEH1L, TNFSF13, TSHR, ZNF557

Column: CAS-112-4377-s001.xlsx-Supplementary_Table_8-Unnamed_276
Caption: Research [JFCR]. Clinical information of samples analyzed in this study is shown in Table **[Link]**  Supplementary Material  Click here for additional data file
Genes (17): BCO1, C5, HRH4, KCNK6, KIF18A, LY86, MAPK3, OR10G2, OR2A2, OR2W1, OR5AC2, PIK3R4, PLAT, RPL14, RPL26, TBL1XR1, UBE2W

Column: CAS-112-4377-s001.xlsx-Supplementary_Table_8-Unnamed_277
Caption: Research [JFCR]. Clinical information of samples analyzed in this study is shown in Table **[Link]**  Supplementary Material  Click here for additional data file
Genes (18): ATG5, C5AR1, CNOT9, GNB4, OR10H2, OR1D2, OR2T1, OR2T5, PICK1, PLAU, PNLIP, PPP2R5E, RPL27, SH3GL2, SMC1A, TCF7, UBE2K, ZNF419

Column: CAS-112-4377-s001.xlsx-Supplementary_Table_8-Unnamed_278
Caption: Research [JFCR]. Clinical information of samples analyzed in this study is shown in Table **[Link]**  Supplementary Material  Click here for additional data file
Genes (20): CDC7, CENPH, DAPK2, FBXW7, HLA-A, ISG15, MAPKAPK2, OPN1MW2, OR10H1, OR14I1, OR1F1, OR2H1, PLAUR, PNLIPRP2, RPL30, RXFP1, SIAH1, SLC13A3, STX8, ZNF552

Column: CAS-112-4377-s001.xlsx-Supplementary_Table_8-Unnamed_279
Caption: Research [JFCR]. Clinical information of samples analyzed in this study is shown in Table **[Link]**  Supplementary Material  Click here for additional data file
Genes (18): AKAP5, CDC45, CNOT8, FGF19, HLA-B, IKBKE, NPS, OR1L3, OR2C1, OR2T2, PLCG1, POMC, RGS17, RPL27A, SIAH2, SLC30A5, TRIM36, ZNF212

Column: CAS-112-4377-s001.xlsx-Supplementary_Table_8-Unnamed_280
Caption: Research [JFCR]. Clinical information of samples analyzed in this study is shown in Table **[Link]**  Supplementary Material  Click here for additional data file
Genes (18): CDK1, GABBR2, HLA-C, NUF2, OPN1LW, OR10A6, OR1L1, OR3A1, OR7C2, PLCG2, RAC1, RPL23, RPL28, SKP1, SLC26A6, UBE2Q1, UGT1A9, ZNF613

Column: CAS-112-4377-s001.xlsx-Supplementary_Table_8-Unnamed_281
Caption: Research [JFCR]. Clinical information of samples analyzed in this study is shown in Table **[Link]**  Supplementary Material  Click here for additional data file
Genes (17): HLA-DMA, MAD1L1, OR1J2, OR1L4, OR3A2, OR7A5, PLG, PPARA, PRKACA, PSMF1, RGR, RPL29, SKP2, SLC1A1, SLC2A2, SOS1, ZNF442

Column: CAS-112-4377-s001.xlsx-Supplementary_Table_8-Unnamed_282
Caption: Research [JFCR]. Clinical information of samples analyzed in this study is shown in Table **[Link]**  Supplementary Material  Click here for additional data file
Genes (17): ACD, CRLS1, EIF4A3, GHRH, GINS4, HLA-DMB, OR10A5, OR7C1, OR8U8, PLEK, PRKACB, RHO, RPL31, SLC1A2, SLC2A4, TCF7L2, ZNF556

Column: CAS-112-4377-s001.xlsx-Supplementary_Table_8-Unnamed_283
Caption: Research [JFCR]. Clinical information of samples analyzed in this study is shown in Table **[Link]**  Supplementary Material  Click here for additional data file
Genes (16): CROT, CXCR4, GHRHR, HLA-DOA, MAPK1, MCM8, OR2AG1, OR8U9, PRKACG, PSMD6, RLN2, RPL32, SERPINF2, SLC1A3, SLIT1, ZNF606

Column: CAS-112-4377-s001.xlsx-Supplementary_Table_8-Unnamed_284
Caption: Research [JFCR]. Clinical information of samples analyzed in this study is shown in Table **[Link]**  Supplementary Material  Click here for additional data file
Genes (17): CUL1, ENAH, GHSR, GPR68, HLA-DOB, MAPK8, OPN1SW, OR4F3, OR6K6, OR9G9, PPARG, RPL34, SLC4A3, SLIT3, SMG7, TREM1, ZFP2

Column: CAS-112-4377-s001.xlsx-Supplementary_Table_8-Unnamed_285
Caption: Research [JFCR]. Clinical information of samples analyzed in this study is shown in Table **[Link]**  Supplementary Material  Click here for additional data file
Genes (17): BDKRB1, EGFR, GIP, GNG2, HLA-DPA1, KIF2B, MED1, OR2S2, OR4E2, OR6N1, PRKCB, RBM8A, RPL35A, SLC1A4, SMARCD3, TAAR8, ZNF614

Column: CAS-112-4377-s001.xlsx-Supplementary_Table_8-Unnamed_286
Caption: Research [JFCR]. Clinical information of samples analyzed in this study is shown in Table **[Link]**  Supplementary Material  Click here for additional data file
Genes (15): APBB1IP, BDKRB2, BNIP2, CTSA, EP300, GIPR, HLA-DPB1, NR4A3, OFD1, OR10C1, OR4D1, PAG1, QRFPR, RPL37, SLC1A5

Column: CAS-112-4377-s001.xlsx-Supplementary_Table_8-Unnamed_287
Caption: Research [JFCR]. Clinical information of samples analyzed in this study is shown in Table **[Link]**  Supplementary Material  Click here for additional data file
Genes (15): EPAS1, HLA-DQA1, MED18, OR14J1, OR2W1, PDE7B, PPBP, PRKCQ, PROK1, RPL37A, SAA1, SLC1A6, SOS1, TUBGCP6, ZNF430

Column: CAS-112-4377-s001.xlsx-Supplementary_Table_8-Unnamed_288
Caption: Research [JFCR]. Clinical information of samples analyzed in this study is shown in Table **[Link]**  Supplementary Material  Click here for additional data file
Genes (17): ARHGEF16, BRCA1, CDC14A, ELOVL2, GSK3B, HLA-DQA2, MCHR2, OR2T1, OR4A16, OR4F29, PPIA, PRKG1, RPL38, SCT, SLC1A7, SOS2, ZKSCAN3

Column: CAS-112-4377-s001.xlsx-Supplementary_Table_8-Unnamed_289
Caption: Research [JFCR]. Clinical information of samples analyzed in this study is shown in Table **[Link]**  Supplementary Material  Click here for additional data file
Genes (16): AURKA, BCS1L, CDKN2A, HLA-DRB1, KISS1R, KLHL9, LPCAT2, OR2G3, OR2H1, P2RY10, PPP2CA, SCTR, SLC2A1, SPTA1, SSNA1, ZNF436

Column: CAS-112-4377-s001.xlsx-Supplementary_Table_8-Unnamed_290
Caption: Research [JFCR]. Clinical information of samples analyzed in this study is shown in Table **[Link]**  Supplementary Material  Click here for additional data file
Genes (16): CCL2, CDKN1B, CRTAM, DYNLL1, GLP1R, GPR65, HLA-DRB3, OR1L3, OR1M1, PPP1CA, PPP2CB, RPL39, SLC2A2, SPTAN1, SYCP1, ZNF611

Column: CAS-112-4377-s001.xlsx-Supplementary_Table_8-Unnamed_291
Caption: Research [JFCR]. Clinical information of samples analyzed in this study is shown in Table **[Link]**  Supplementary Material  Click here for additional data file
Genes (17): BUB1, CCL3, CDC23, CDKN1A, GALR3, GNA11, HLA-DRB5, LGMN, MED25, OR1L1, OR5H6, OR7G1, PPP1CB, PPP2R1A, RPL41, SLC2A3, SPTB

Column: CAS-112-4377-s001.xlsx-Supplementary_Table_8-Unnamed_292
Caption: Research [JFCR]. Clinical information of samples analyzed in this study is shown in Table **[Link]**  Supplementary Material  Click here for additional data file
Genes (17): B2M, BUB1B, CCL3L1, CDC16, EGF, GNA12, HLA-F, NCOA3, NPFF, OR1J2, OR2A25, OR5H2, PPP1CC, PPP2R1B, RPL36A, SLC2A4, SPTBN1

Column: CAS-112-4377-s001.xlsx-Supplementary_Table_8-Unnamed_293
Caption: Research [JFCR]. Clinical information of samples analyzed in this study is shown in Table **[Link]**  Supplementary Material  Click here for additional data file
Genes (16): CCL4, CCNA2, GHRH, GNA15, HLA-G, LAMA3, MED9, OR4K5, PPP2R5A, PSMA1, RPLP0, S1PR4, SLC2A5, SPTBN2, TERF1, USP9X

Column: CAS-112-4377-s001.xlsx-Supplementary_Table_8-Unnamed_294
Caption: Research [JFCR]. Clinical information of samples analyzed in this study is shown in Table **[Link]**  Supplementary Material  Click here for additional data file
Genes (17): CCL5, CCNA1, ETNK2, GALR2, GHRHR, GNAI1, HMGB1, LAMA2, OR4A5, OR51G1, PPP2R5B, PSMA2, RPLP1, SLC3A1, SRC, TERF2, ZNF484

Column: CAS-112-4377-s001.xlsx-Supplementary_Table_8-Unnamed_295
Caption: Research [JFCR]. Clinical information of samples analyzed in this study is shown in Table **[Link]**  Supplementary Material  Click here for additional data file
Genes (18): CCL7, CCNB1, CDKN2B, GHSR, GNAI2, HCAR3, NR4A1, OR51B4, OR5H2, PI4K2B, PPP2R5C, PSMA3, RPLP2, SLC3A2, SREBF1, TERT, UBA52, ZNF394

Column: CAS-112-4377-s001.xlsx-Supplementary_Table_8-Unnamed_296
Caption: Research [JFCR]. Clinical information of samples analyzed in this study is shown in Table **[Link]**  Supplementary Material  Click here for additional data file
Genes (17): AGPAT5, ARAF, CCK, CCL11, CCND2, EIF4E3, GIP, GNAI3, MED10, MED22, OR2T27, OR51B2, PPP2R5D, PSMA4, RPN1, SLC4A1, TFDP1
